Paper: PMC8913248
Gene lists read by software from the paper's tables and supplementary files (Rummagene). Names were converted to human gene symbols, whatever the organism studied; row order is not kept.

Column: main.nxml--Gene
Caption: obtained from real-time qPCR. The qPCR primers used in this study were listed in **Table 1**  Primer sequences for quantitative real-time PCRADH2ALDH2CYP2E1IL-1βIL-6TNFαIFN-γACC1ACOX1ACSL1BSEPCD36C/EBP-αCYP7A1HMGCRLDLrNTCPPPARαSREBP-1cMouse 18S
Genes (11): ABCB11, ACOX1, ACSL1, ADH1B, ALDH2, CD36, CYP2E1, CYP7A1, HMGCR, IL6, SLC10A1
